Source: Rummagene, which extracts columns of genes from supplementary tables. Genes are given as human symbols even where the study used another organism, and not in the table's order.

Genes (465): SNAP25, FEN1, MAT2B, NMUR2, GALNT17, SIGLECL1, MRPL48, PCNP, CHMP3, LPXN, CNTN1, NDUFS3, PPME1, FAM162A, DLST, XRCC3, CABP1, LIN28B, AMT, CRYBA1, NDUFAF3, RC3H2, DESI1, EMILIN3, SPPL3, EHBP1, USP19, IMPDH2, MEGF11, ARHGAP1, TRABD, PCDHA9, RAB27B, CHADL, TMEM115, TBC1D21, ZNF445, PROX2, ADGRL4, GRM5, HRH1, SLC38A3, NXPE3, NFKBIZ, UBA7, BRINP1, CYP7B1, TRHDE, ZNF660, PCDHA10, MLF1, SOX5, NCKIPSD, TRAIP, IMMP1L, TLR4, TCF4, PCDHA6, DHX38, ADARB2, CAMP, RERGL, OTX2, KDM3A, RYR2, ZNF502, MMP24, CRB1, CELSR3, MAB21L4, NAA80, PCDHA7, MMP24OS, PRKD1, ATP23, LRRK2, WDR6, RBFOX1, QRICH1, KLC1, CSMD1, HS6ST3, BARD1, NICN1, VPS54, CNTN5, GRIK3, RAPSN, CKAP5, MDH1, MAGI1, STK24, VPS41, C2CD3, SLC15A4, CDH12, KLHL29, DRD2, FNIP2, SEMA3F, ZHX3, RCN1, ATG13, AKAP7, AREL1, NPY1R, RABGAP1, MEIS2, SCAI, LAMB2, C12orf42, GBE1, GNAI2, HYAL2, OLFM4, ERBB4, QARS1, PUM3, CACNA1E, LRP4, USP4, BRINP3, C20orf203, CADM2, PARP9, WDPCP, ACO1, SDK1, OTX1, DENND1B, TRMT10C, TAOK3, IL21, PAFAH1B1, IK, PIPOX, SOX6, HACE1, SEMA3B, ADAM12, DHODH, PRDM9, THSD7B, DPP10, ADCY2, PSMB7, CSF3R, CRLF1, PELI1, RAPGEF4, PCDHAC1, BSN, SORCS3, DND1, SCNN1G, BLOC1S3, DENND1A, EMX2, RANGAP1, PROK2, MCHR2, BAIAP2, VGLL4, TOX, SLC30A9, CEP97, ZBTB37, ZMYND10, DBX1, SLC4A10, FARP1, RSRC1, KIF15, FAXC, TTF1, AKAP1, IGLON5, CELF1, IQCJ, SENP7, SEMA6D, RABEPK, CNR1, PTPRD, EYA2, TYRP1, CD3G, ZBTB26, TOX3, LSMEM2, DSC3, TDRD15, FHIT, ZC3H7B, LMTK1, FCF1, COP1, ERCC4, KMT2A, GALNT10, PHLDB1, AMBRA1, ATP5MC3, MGLL, L3HYPDH, RAB6A, PRKAR2A, FADS1, ZMYND8, TMTC2, RHOA, KLHL1, C3orf62, GNAT1, BCL11A, TEX26, ATG7, NEK6, RIMS1, TREH, BLTP1, PAX5, NDUFA2, IMMP2L, KCNB1, AGBL2, MEI1, ZNF501, IL2, SLC25A20, PCDHA5, CCDC85A, GPR135, PCMTD1, TXNL4B, UBE4A, EXD3, MYRF, DOCK4, TMCO6, SHISA9, RNF123, WDR1, PTPMT1, TMEM135, IFT46, FADS2, ZNF197, CELF4, SERPING1, MITF, INKA1, OASL, DDX27, KIAA1143, ZFP91, ZKSCAN7, TCTA, PMFBP1, ZIC1, HARS1, AVL9, NOS1, C16orf78, ELAVL2, XRCC6, HIVEP1, CSE1L, LINGO2, RERE, IGSF21, EDEM2, AMFR, GPR27, ZDHHC21, RUNX1T1, GNAO1, PCDHAC2, ASXL3, NEGR1, CSDC2, ETV1, CYB561D2, PCDH9, L3MBTL2, ISL1, KLF7, DCAF4L1, UBXN2A, JKAMP, ARFGEF2, CDH5, GPC6, ZNF35, SELENOH, CHAC2, LRP8, RNF152, YPEL4, EP300, FNBP4, ADTRP, KLHL32, KCNJ3, TMEM108, MBD2, HP, DNPEP, MAML3, PCDHA3, NRXN3, KPNA1, PCDHA2, METTL15, WDR5B, NAA11, SATB1, ZMAT2, RIT2, HARBI1, SLC39A13, DALRD3, CTNND1, BICDL1, ZNF536, PXDNL, PALS2, ATP13A4, DNAJC24, TMEM161B, GLIS3, ZBTB11, OPA1, NCS1, PTGIS, PPP6C, PCLO, FAM120B, LRFN5, CFAP77, MED19, COMMD7, TBR1, YLPM1, GSDME, MEF2C, CAAP1, ZNF608, RNF103, RAB35, UQCRC1, VRK2, SPMIP2, ZNFX1, P4HTM, RASSF1, P2RX7, ACADS, RIGI, IP6K2, TMEM42, THAP5, TUSC2, ADAD1, HSPH1, ZNF408, CLP1, C12orf43, TOP1, FOXP2, COL7A1, DCDC1, MIX23, HABP2, PSMC3, ZNF852, MAD1L1, OR10W1, F2, TMX2, SLC26A6, CTTNBP2, IHO1, ATP5MG, PLCG1, PRDM5, ZBTB6, KLHDC8B, ELP4, GRM8, ZNF589, CSTPP1, MAN2A1, ARCN1, ANKK1, LPIN3, SNU13, STIM2, KBTBD4, MTHFD1, ZDHHC5, PRR20A, ATAD2B, BAG5, P4HA3, SLC6A15, LOXL1, FANCL, ASCC3, NUP160, SACK1C, PFKFB4, MYH7B, CDC25A, STAU1, RPS6KL1, EML2, HARS2, GRM1, UNC119B, NLGN1, CKB, EIF4E3, IFRD2, RASGRP1, TMEM25, TRPC4AP, CACNA2D2, KSR2, FH, STRBP, KMO, HSPA5, MFAP3, ROBO2, OGFOD1, COL19A1, MTCH2, MLEC, NAALADL2, TRMT61A, WDR55, WDCP, GRID2IP, GRIA1, SUDS3, DAG1, TTC12, APEH, PAX6, NUDT21, ARIH2, B3GLCT, UGP2, MAP9, C1QTNF4, CD3D, HNF1A, BEND4, GSS, DMRTA1, ROBO1, DCC, CLUH, ARL4A
Column: NIHMS918509-supplement-4.xlsx-21_DEPICT_genes_-_DEP-Unnamed_4

Genes (463): TRHDE, OR10W1, CSF3R, DPP10, BAG5, HYAL2, MAB21L4, RAPGEF4, NUP160, SOX6, PSMC3, SOX5, HARBI1, EPOP, GNAI2, PSMB7, DCDC1, PCDHA9, TTF1, C20orf203, VGLL4, UBE4A, RSRC1, AMT, COL19A1, TYRP1, MAN2A1, NUDT21, CHADL, ASXL3, DENND1B, PCDHA5, ZNF445, RASSF1, CACNA2D2, NOS1, PUM3, CELF4, TAOK3, DBX1, GRIA1, PRDM9, SNU13, C16orf78, EML2, PCDHA3, CHAC2, SACK1C, FAM120B, BARD1, TMEM42, BEND4, ISL1, SLC30A9, TRMT61A, TMEM135, PCDHAC2, KLHDC8B, INKA1, USP19, TMEM161B, RPS6KL1, AMBRA1, RYR2, IFT46, GRIK3, PTGIS, USP4, KSR2, LPXN, SPMIP2, SEMA3F, MTCH2, DDX27, SERPING1, CD3G, KMO, HSPA5, PMFBP1, ZBTB26, ZHX3, MEGF11, L3HYPDH, CAAP1, RBFOX1, OPA1, CRLF1, RIT2, MTHFD1, TMX2, RERGL, GNAO1, BCL11A, PCDHA6, SLC4A10, BAIAP2, EMX2, HP, ZNF589, EXD3, ZBTB11, ZNF197, ANKK1, CISD3, COP1, IFRD2, WDCP, C12orf43, ZNF501, ARL4A, NDUFS3, MCHR2, IQCJ, WDR1, BLTP1, YPEL4, CELF1, PRDM5, PCDHA7, SDK1, AMFR, CHMP3, MRPL48, SIGLECL1, TRMT10C, AREL1, WDR55, KLC1, MYH7B, CSDC2, PCDH9, CD3D, IHO1, DENND1A, KIF15, DCAF4L1, HNF1A, PXDNL, ATP13A4, IL21, DLST, ADARB2, KPNA1, RAB6A, WDPCP, TBR1, IMMP1L, HABP2, CADM2, THAP5, TRAIP, PPME1, ROBO2, PCDHAC1, TMEM108, TDRD15, CDH12, PELI1, LRP4, THSD7B, NLGN1, PTPRD, RNF152, EIF4E3, NMUR2, AGBL2, METTL15, RAPSN, SELENOH, IP6K2, ATP23, ARIH2, SEMA6D, C12orf42, PRKD1, ZNF502, PTPMT1, ZDHHC21, UNC119B, MAGI1, AGBL1, TBC1D21, FARP1, GRM8, MAP9, BICDL1, FOXP2, GSS, MBD2, RABGAP1, RCN1, ATP5MG, RAB27B, NDUFA2, HS6ST3, ACO1, PAX5, PROX2, P4HTM, RHOA, NEGR1, PPP6C, CACNA1E, COMMD7, ADTRP, RNF123, CSE1L, UQCRC1, PRKAR2A, MFAP3, MLLT6, P4HA3, AKAP1, KCNB1, GPR27, UBXN2A, CEP97, LINGO2, GLIS3, GBE1, SLC15A4, AKAP7, BRINP3, CFAP77, FHIT, NCKIPSD, CAMP, AVL9, CDC25A, DNAJC24, RUNX1T1, PHLDB1, SPATS1, EHBP1, MEIS2, MDH1, TUSC2, EP300, LSMEM2, ERCC4, MITF, ZBTB6, SLC26A6, NFKBIZ, QRICH1, ZKSCAN7, CYB561D2, C2CD3, KMT2A, EMILIN3, LRP8, PFKFB4, XRCC6, OASL, ERBB4, FCF1, KBTBD4, IK, WDR6, ZNF660, STRBP, FEN1, CABP1, LRRK2, UGP2, CYP7B1, PCNP, NEK6, ZDHHC5, HARS1, KLHL32, NRXN3, NDUFAF3, ZNF35, GRM5, MEF2C, GSDME, SATB1, TXNL4B, NAA11, LPIN3, VPS41, RABEPK, SCAI, RIGI, PCDHA2, ZNF536, PAFAH1B1, DOCK4, SHISA9, RC3H2, DAG1, IGLON5, FNBP4, IMPDH2, OTX2, DESI1, MYRF, GPR135, NAALADL2, LAMB2, TRPC4AP, ARHGAP1, CNTN1, CTTNBP2, CKB, TCF4, CTNND1, PRR20A, ATAD2B, CRB1, HRH1, IL2, C1QTNF4, DMRTA1, OLFM4, DALRD3, TEX26, ZNF408, NXPE3, DNPEP, JKAMP, CKAP5, ACADS, LRFN5, FAM162A, TOX3, MMP24, SNAP25, ATG13, DCC, KLHL1, PCDHA10, B3GLCT, IGSF21, PCMTD1, C3orf62, COL7A1, SEMA3B, RAB35, HSPH1, TREH, FADS1, CNR1, ADAD1, MAT2B, ADGRL4, SORCS3, TMEM115, OGFOD1, MEI1, WDR5B, DRD2, ZNF608, ZMYND8, KIAA1143, BLOC1S3, VRK2, TOP1, FH, DND1, CSTPP1, RASGRP1, APEH, CRYBA1, SENP7, MAD1L1, GRM1, ZMYND10, TMEM25, XRCC3, ELP4, TOX, YLPM1, KLHL29, CNTN5, ZFP91, ATG7, ARCN1, ELAVL2, ADCY2, NICN1, PROK2, KCNJ3, EYA2, ARFGEF2, RNF103, TMTC2, CELSR3, KLF7, RANGAP1, ZMAT2, CCDC85A, SLC25A20, F2, ETV1, HARS2, GNAT1, KDM3A, ZBTB37, SLC38A3, SLC6A15, MIX23, FNIP2, DSC3, MLF1, EDEM2, GALNT10, HIVEP1, FADS2, GRID2IP, PAX6, ROBO1, ZNFX1, STIM2, ZC3H7B, MED19, LIN28B, CDH5, TLR4, PCLO, PARP9, NCS1, FAXC, UBA7, DHODH, LOXL1, MAML3, ZIC1, BSN, TCTA, RERE, IMMP2L, ZNF852, SUDS3, PLCG1, PIPOX, GPC6, TRABD, ADAM12, CLP1, RIMS1, MLEC, GALNT17, MGLL, FANCL, ASCC3, SLC39A13, DHX38, TTC12, STAU1, P2RX7, VPS54, SCNN1G, OTX1, LMTK1, HACE1, ATP5MC3, STK24, L3MBTL2, TMCO6, CSMD1, NPY1R
Column: NIHMS918509-supplement-4.xlsx-21_DEPICT_genes_-_DEP-Unnamed_5

Genes (415): C3orf62, RAB27B, MYO1H, ARHGAP1, NPY1R, VPS41, IGSF21, PSMC3, PMFBP1, ZC3H7B, ZMYND10, DNAJB7, CRB1, PPP6C, QRICH1, PALS2, TCF4, SMLR1, MSL2, PTPMT1, NICN1, GSDME, HARS2, PCCB, MEX3C, SLC4A9, MMRN1, KMT2A, IL2, SEMA6D, PROK2, NUP160, ERCC4, EYA2, NDUFAF3, EMILIN3, DAG1, PTGIS, PEX19, PEA15, PROCR, HP, FAM120B, ACSS3, UGP2, USP4, ARIH2, EP300, WDCP, ISL1, ADTRP, CSDC2, ACVR1B, IMPDH2, NSF, BRINP1, TTC29, KCNB1, IP6K2, WFIKKN2, ASXL3, CLP1, IHO1, MMAB, TEX26, RASSF1, DDX27, SATB1, CSMD1, TYR, GALNT17, FARP1, ASCC3, NUDT21, TEF, MTCH2, FOXP2, DCAF8, COPA, PHF7, ELAVL2, KCTD10, SNCA, LAMB2, CTTNBP2, SLC38A3, OR9Q1, RCN1, ZHX3, YLPM1, TUSC2, TREH, NCSTN, HIVEP1, IGLON5, PDCD6IP, MRPL48, PHF5A, TMCO6, RC3H2, DCC, NCAM1, RERE, RNF152, GPR27, STAB1, VEZT, ARFGAP2, KTN1, TMX2, WNT3, BSN, MAML3, DRD2, FFAR4, UMAD1, PELI1, NAA11, AMPD3, CCDC134, TANGO2, SNU13, SIGLECL1, QARS1, XPNPEP3, STIM2, PPP2R3A, STAU1, EHBP1, ZWINT, SERPINC1, COP1, RHOA, RAB6A, HABP2, LRP4, HYAL2, EMX2, ARFGEF2, LMTK1, GRM8, NMUR2, HSPA5, MAGI1, COMT, RABGAP1, ATP13A4, CNTN5, PLEKHB1, DPP10, ZBTB6, CFAP77, LPIN3, KCNH7, COXFA4, CACYBP, AKAP1, GRIK2, ZNFX1, KBTBD4, GPC6, DIP2C, TAOK3, NEGR1, CD3D, IL21, SBF2, SORCS3, GNAI2, L3MBTL2, BARHL2, CPLANE1, AGBL2, PCSK6, ERBB4, PRDM9, WDR6, POLR3H, LHFPL3, CAAP1, SEMA3F, GRM5, ARID5B, SLC36A4, POLR3B, APEH, WDPCP, ATP5MG, ADCY2, CD3G, KLHL20, YPEL4, NAA80, CACNA1E, KDM2B, COMMD7, MBNL1, STH, RBFOX1, SEMA3B, MBD2, RABEPK, SLC26A7, PHLDB1, VRK2, ARCN1, ADM, KSR2, SAMD9, GNAT1, TMEM25, RNF123, MVK, HS6ST3, MED19, DDB2, PROX2, LINGO1, GNAO1, DHX38, WDR55, EIF4E3, OTX1, DMAP1, KLHDC8B, RIT2, NHLH1, TOP1, CSE1L, CRHR1, USP19, CENPL, TXNL4B, LSMEM2, PLEKHM1, C2CD3, ADGRL4, F2, TBR1, CHADL, IDH1, ST13, TOB2, IFRD2, ARVCF, UBE3B, ZBTB37, RPS6KL1, DALRD3, SLC25A20, BMAL1, C20orf203, PLCG1, FNBP4, GPR52, MEF2C, LPXN, STRBP, CASQ1, CDH2, LIN28B, CKAP5, ZNF408, LRFN5, ZDHHC5, SEC61G, SLC35A4, METTL15, VPS54, NCKIPSD, RAPGEF4, COL19A1, GLIS3, DARS2, CYP7B1, SDK1, UBXN2A, BBS2, NANOS2, P4HA3, UBA7, KLF7, PAH, ATAD2B, MEI1, STAG1, ZCCHC14, IFT46, P4HTM, TOP3A, SHISA9, RC3H1, NDUFS3, ZMYND8, GRIK3, PMM1, ACSS2, CACNA2D2, PCDH17, TDRD15, SCAI, RAPSN, LINGO2, SELENOH, CLDN17, INKA1, STK24, PCLO, PAX6, CEP55, EPB41L2, PARVG, ZIC1, CELF1, IK, TLR4, MFAP3, BRINP3, ADAM12, DND1, PACSIN3, C18orf54, AMT, RIGI, PIKFYVE, OPA1, CSF3R, BARD1, SLC39A13, PRKD1, CELF4, UBE4A, PPME1, NOX4, SLC15A4, SUDS3, RPA3, CSTPP1, BAIAP2, TRHDE, ACO2, CNTN1, NDUFA2, PTCH1, SOX6, GBE1, NOS1, RANGAP1, PTPRD, TCTA, XRCC6, ANKRD45, TYRP1, TOX3, TMEM115, KANSL1, RSRC1, MT4, ZMYND11, ARHGAP10, ARL17A, SPPL2C, RABGAP1L, CTNND1, FCF1, DENND1B, SRA1, TMEM135, DLST, MAPT, ARHGAP27, KMT2E, PRR20A, TTF1, MANBA, TTC12, KLF17, DESI1, MICAL2, EML2, C1QTNF4, FANCL, PTH2R, TSNARE1, CLUH, MDH1, THAP5, ZBTB26, SLC39A10, DHODH, CNR1, EDEM2, MRPS14, PRKAR2A, BLOC1S3, COBL, KLHL29, TRAIP, BLTP1, ROS1, SERPING1, PAFAH1B1, LRRC7, ADAD1, AHI1, UQCC5, MAP1LC3B, SHMT1, CYB561D2, EXD3, IMPG1, KCTD16, TOX, LRMDA, SLC4A10
Column: NIHMS918509-supplement-4.xlsx-24_DEPICT_genes_-_NEUR-Unnamed_4

Genes (411): THAP5, P4HA3, TREH, DIP2C, SLC36A4, SLC39A13, LINGO2, EMILIN3, F2, CENPL, KMT2A, TOP3A, UBE4A, ADTRP, AMPD3, NSF, CYB561D2, ROS1, VRK2, TUSC2, MMAB, VEZT, ATP5MG, DARS2, EPOP, CAAP1, NEGR1, CCDC134, ZIC1, NCKIPSD, FCF1, PELI1, BRINP3, TANGO2, BARD1, ATAD2B, PPME1, NANOS2, UQCC5, SRA1, PMM1, DND1, MRPL48, SDK1, CSDC2, MSL2, RAPGEF4, TMEM135, ERCC4, SOX6, PMFBP1, TEX26, AGBL2, RC3H2, MLLT6, GPC6, DCC, STAU1, WDPCP, MDH1, UBA7, DCAF8, MEI1, RPA3, CNR1, QRICH1, DENND1B, NDUFA2, SEMA6D, FANCL, SIGLECL1, XRCC6, TTF1, ARFGEF2, CTTNBP2, RASSF1, RNF123, PLCG1, KTN1, SHMT1, RIGI, MAML3, LINGO1, PARVG, FARP1, MBNL1, IDH1, DALRD3, AHI1, PTPRD, CSF3R, ARL17A, DDX27, RERE, ZBTB26, DMAP1, GALNT17, MFAP3, GBE1, SBF2, LPXN, COP1, ARCN1, ELAVL2, WDR6, FFAR4, HS6ST3, PPP6C, EDEM2, C2CD3, RANGAP1, EYA2, NUDT21, STAB1, RAB27B, CHADL, SCAI, RHOA, MVK, SLC26A7, SNCA, KDM2B, LSMEM2, C18orf54, SEC61G, PDCD6IP, EPB41L2, CRHR1, ANKRD45, IP6K2, KCTD10, CSE1L, STH, TBR1, KMT2E, KSR2, USP19, CD3D, PCLO, PIKFYVE, ZC3H7B, PRKAR2A, C3orf62, SPATS1, LMTK1, TOB2, MTCH2, ISL1, KCNB1, RPS6KL1, TTC12, ATP13A4, MAPT, FOXP2, STRBP, WDR55, SLC39A10, COL19A1, ARHGAP10, RBFOX1, CELF1, PCSK6, EHBP1, ZMYND8, TDRD15, PROCR, CASQ1, WNT3, PTGIS, WDCP, SNU13, IK, ARHGAP27, SATB1, NMUR2, DDB2, MAGI1, RCN1, TXNL4B, CLP1, DNAJB7, RC3H1, NICN1, SLC25A20, MYO1H, TOP1, KLF7, AMT, CPLANE1, ZBTB37, TAOK3, TCTA, EP300, PROX2, SLC4A9, IL21, ST13, MRPS14, METTL15, ACVR1B, ADAD1, TLR4, TMX2, CDH2, GLIS3, SAMD9, CACYBP, COMMD7, COBL, ADGRL4, P4HTM, STK24, RAPSN, YLPM1, KBTBD4, HIVEP1, GPR27, ACSS3, ZCCHC14, ADM, EIF4E3, CSTPP1, RABGAP1L, CYP7B1, GNAT1, USP4, GRIK2, CSMD1, GRM5, RAB6A, LHFPL3, BLTP1, ZMYND10, KLF17, BLOC1S3, SERPING1, GPR52, DESI1, MED19, TOX3, NCSTN, COXFA4, MEF2C, VPS54, FAM120B, RNF152, RABGAP1, SUDS3, ASCC3, RIT2, BARHL2, CLDN17, TSNARE1, CACNA2D2, MEX3C, IHO1, NOS1, HARS2, SLC4A10, EXD3, WFIKKN2, BBS2, EMX2, IL2, SERPINC1, ZNFX1, ARID5B, PCCB, UBXN2A, SLC35A4, PLEKHB1, STIM2, GNAI2, PRKD1, FNBP4, PCDH17, BAIAP2, ZBTB6, TYR, SELENOH, SHISA9, NOX4, ARFGAP2, PROK2, TEF, ADAM12, SORCS3, CD3G, KCTD16, DHX38, NHLH1, DAG1, C1QTNF4, CTNND1, MMRN1, PACSIN3, LIN28B, ZHX3, OTX1, STAG1, UGP2, SEMA3B, NPY1R, SLC15A4, PHF5A, HABP2, PRDM9, HYAL2, NCAM1, ERBB4, PHF7, NAA11, PAX6, KANSL1, POLR3B, TYRP1, PEA15, ACO2, LRMDA, PLEKHM1, BMAL1, LRP4, SLC38A3, ASXL3, IFT46, MBD2, COMT, CEP55, MAP1LC3B, ADCY2, IGLON5, IMPDH2, SEMA3F, KLHL20, CISD3, CFAP77, YPEL4, TMEM25, DLST, VPS41, DRD2, CKAP5, MANBA, APEH, PAH, PHLDB1, PTH2R, PPP2R3A, ACSS2, KLHL29, NDUFS3, C20orf203, TOX, ARVCF, TMCO6, PEX19, IMPG1, ARHGAP1, INKA1, CACNA1E, LAMB2, MT4, OR9Q1, POLR3H, DPP10, UBE3B, IFRD2, MICAL2, DHODH, PRR20A, PAFAH1B1, PTCH1, TMEM115, L3MBTL2, PTPMT1, ZWINT, PSMC3, ZDHHC5, GNAO1, OPA1, BSN, TRAIP, LPIN3, ZNF408, TTC29, TCF4, AKAP1, CNTN5, GRM8, LRRC7, RSRC1, CNTN1, CRB1, NDUFAF3, NUP160, CELF4, ZMYND11, COPA, XPNPEP3, KLHDC8B, KCNH7, RABEPK, TRHDE, GRIK3, IGSF21, EML2, GSDME, ARIH2, HP, HSPA5, LRFN5
Column: NIHMS918509-supplement-4.xlsx-24_DEPICT_genes_-_NEUR-Unnamed_5

Genes (390): GRM5, PAH, VWC2L, LIN28B, OR9Q1, TMEM135, RPS6KL1, EYA2, ATOH7, ARFGEF2, CKAP5, STK24, TAL1, RANGAP1, TMEM161B, RPS29, DNA2, CCDC51, TXNRD2, DPP10, KMT2E, HNRNPH3, P4HA2, CARF, B3GALT1, P4HTM, SORCS3, SATB1, BCL11A, NAA11, MAT2B, EHBP1, MAML3, CAMKV, PELI1, LLPH, RAPGEF6, SLC4A10, LRMDA, CHRM2, ZNFX1, TMCO6, SELENOH, EDEM2, CTNND1, PALS2, CDH5, HP, QARS1, ADGRL4, TMPRSS3, TXNL1, CHADL, KLHL29, ARID5B, COL19A1, EPHA6, COP1, NF1, GPR135, C12orf43, SERPING1, DCAF4L1, SYNDIG1L, RAPSN, TET1, WDR12, DND1, CMTR1, RAPGEF4, SLC26A6, CDK5RAP2, NBEAL1, EMX2, GALNT17, MAB21L4, COL7A1, LMTK1, NKAIN3, FHIT, ICOS, UBXN2A, KDM2B, INKA1, IP6K1, BAIAP2, NDUFAF3, HARS1, PSMC3, PCDHA3, RAPH1, CTTNBP2, DBX1, ICA1L, TRAIP, MRPS14, LINGO1, PRMT6, CYP20A1, CEP55, TEX26, SHISA9, MED19, NMUR2, ZIC1, TENM3, KLHL1, RUFY2, RABGAP1L, RCN1, NANOS2, RABGAP1, SHISA5, FFAR4, CSF3R, DSC3, SLC15A4, IK, HMGA2, GPC5, ROBO1, TOX, CBLN2, TYRP1, LPIN3, SMIM30, PTPRD, OBI1, BRINP3, YPEL4, EML2, STAU1, ATG7, EP300, MBD2, PBLD, ARL6, PUM3, BLOC1S3, WDCP, EVI2B, TMX2, FARP1, UGP2, FANCL, L3HYPDH, ZDHHC5, STRBP, SLC39A13, KLHDC8B, ACSS3, LTBP2, SLC39A8, GPR52, HNF1A, USP4, IHO1, TCTA, FNIP1, CAAP1, CACYBP, NUP160, ISL1, PRKD1, PPME1, ADAD1, VPS54, SLC6A15, OPA1, ANKRD45, PCDHA1, DHX38, MT4, DDX27, PCNP, TTC12, PROX2, COXFA4, CELF1, RERE, PRDM5, SNX29, VRK2, PPP1R3A, IP6K2, CSE1L, RC3H1, TRHDE, NFKBIZ, ASXL3, CLUH, DALRD3, APOA1, CSMD1, APEH, CENPL, MYPN, CELSR3, BARHL2, HIVEP1, PAQR5, FGD6, PLXNA2, ELAVL2, SPCS2, USP19, SLC25A16, HARS2, GRM1, PDE1C, DRD2, UQCRC1, TDRD15, CRIM1, WDR6, RBFOX1, LRFN5, TXNL4B, ZBTB6, L3MBTL2, SOX6, APOC3, SEMA6D, NDUFA2, COMT, PCDH17, ZBTB37, BRD3, DCC, RNF169, GBE1, NEU3, SLC25A20, AKAP1, VGLL4, AREL1, IMPDH2, ZBTB11, NOS1, GSS, THAP5, GNAO1, PCSK7, MAGI1, NKX1-1, TRPC4AP, LOXL1, MDH1, ADAM12, BSN, CHMP3, ZNF608, SERPINC1, COMMD7, PLCG1, INSYN1, YLPM1, NXPE3, C3orf62, CNTN5, CSF2, SLC9B1, RHOA, SMCR8, SCNN1G, WDPCP, PCDHA2, CELF4, BRINP1, HABP2, CDC42SE2, EXOC6, C1QTNF4, FBXL17, POU4F1, LAMB2, KDM3A, MIPEP, ACSL6, RAB27B, KLHL20, TOP1, ATAD2B, UBA7, DAG1, TMEM108, PLXNC1, PTGIS, OMG, NEGR1, MYH7B, DHODH, CCDC68, ATP13A4, PFKFB4, TCF4, DARS2, TCF7L2, SIDT2, PAFAH1B1, AGBL2, RPL10L, QRICH1, FH, FLII, ZC3H7B, C1QTNF9B, KCNB1, GSDME, C16orf78, MEX3C, RSRC1, PAX6, TBC1D21, NPY1R, KMO, TRMT10C, P4HA3, FCF1, UBE2D3, EVI2A, ABI2, TBR1, EFNA5, SUN2, ADTRP, MGLL, PTPMT1, MEI1, VPS41, NICN1, MTCH2, SDK1, ZHX3, NFKB1, TSNARE1, ZMAT2, PCDHA6, ERBB4, LHFPL3, CNTNAP2, OTX1, BARD1, CEP97, MDGA2, RASSF8, ARIH2, NCKIPSD, CISD2, SENP7, XRRA1, MAMDC2, JKAMP, EXD3, DLST, GRIK3, LRP1B, RNF123, AMT, FOXP1, ZMYND8, EMILIN3, BMAL1, BRD3OS, PRKAR2A, KBTBD4, BANK1, EIF4G3, GPAT3, RNF103, KMT2A, ADCY2, PCDHA5, PRR20A, WDR55, RC3H2, C2CD3, PMFBP1, MANBA, TLR4, SIK3, EVPLL, PRDM9, FNBP4, PLEKHB1, NDUFS3, RUNX1T1, ZBTB26, SEC61G, CLP1
Column: NIHMS918509-supplement-4.xlsx-27_DEPICT_genes_-_SWB-Unnamed_4

Genes (388): PCNP, ANKRD45, TLR4, ARIH2, CTNND1, DLST, LHFPL3, ICA1L, APOC3, C2CD3, BAIAP2, SCNN1G, PCSK7, RC3H1, PBLD, P4HA2, RNF103, ZMAT2, PROX2, C1QTNF4, OBI1, SLC26A6, UBA7, TMEM161B, MAT2B, CRIM1, PRMT6, TCTA, MEI1, CEP55, PLEKHB1, PUM3, PCDHA2, EVPLL, FNBP4, CNTN5, VWC2L, ZDHHC5, DCAF4L1, L3MBTL2, RCN1, ARID5B, NCKIPSD, EXOC6, FARP1, ROBO1, C1QTNF9B, SEMA6D, TMX2, CYP20A1, WDR6, TRPC4AP, BRINP3, L3HYPDH, ICOS, COP1, BARHL2, BARD1, VRK2, CDH5, NFKB1, PCDHA3, RAPSN, VPS54, SIK3, TMCO6, CACYBP, MAB21L4, ATAD2B, OTX1, THAP5, ELAVL2, FCF1, ARL6, TDRD15, RAB27B, CDC42SE2, PTPRD, TRMT10C, SEC61G, APOA1, CDK5RAP2, DARS2, CHMP3, COMT, TBR1, ATOH7, SLC4A10, IK, DBX1, OR9Q1, HMGA2, CAMKV, STK24, GPC5, OMG, EFNA5, PAH, CELF4, FBXL17, OPA1, PRDM9, DHODH, CISD3, WDR55, NXPE3, DDX27, GALNT17, VPS41, GRM1, SELENOH, BCL11A, PPP1R3A, CSMD1, SPATS1, CELSR3, RNF169, FFAR4, FOXP1, COL19A1, COMMD7, RHOA, YLPM1, NDUFA2, DND1, INSYN1, DRD2, SMCR8, TYRP1, CSF2, MIPEP, PCDHA5, EDEM2, SYNDIG1L, MYPN, DNA2, TEX26, WDPCP, DHX38, CHRM2, CCDC51, ZIC1, INKA1, P4HTM, NKX1-1, IP6K1, RANGAP1, PMFBP1, PTPMT1, FNIP1, ZBTB6, PPME1, HNF1A, JKAMP, CNTNAP2, RABGAP1L, LLPH, CMTR1, KLHDC8B, SLC25A20, RABGAP1, PAQR5, TMEM108, MT4, RUNX1T1, EMX2, ZNF608, XRRA1, NEU3, BMAL1, ABI2, PRKD1, SLC39A13, TSNARE1, IHO1, EIF4G3, PTGIS, USP19, SUN2, EML2, ATP13A4, NMUR2, CAAP1, SIDT2, BRD3, KMT2E, KBTBD4, NANOS2, MYH7B, HARS1, KMT2A, SLC9B1, PCDHA1, ATG7, MANBA, TXNL1, SHISA9, MAGI1, NAA11, KMO, POU4F1, CCDC68, PDE1C, HNRNPH3, DPP10, MED19, PFKFB4, PRR20A, PRKAR2A, SNX29, AREL1, PCDHA6, KLHL20, ZHX3, ADGRL4, TRHDE, TXNRD2, FHIT, TOX, NFKBIZ, GRM5, ZBTB26, MAML3, TRAIP, RBFOX1, NICN1, GPR52, IMPDH2, HARS2, SPCS2, MEX3C, NKAIN3, ZFHX3, PRDM5, TMEM135, EPHA6, SENP7, UBE2D3, SORCS3, IP6K2, NPY1R, C3orf62, PLXNA2, QRICH1, CBLN2, GNAO1, CEP97, EXD3, CISD2, SERPING1, PCDH17, ERBB4, ZNFX1, SLC39A8, HP, RPS6KL1, BSN, CARF, TCF7L2, FLII, BRD3OS, CLP1, EMILIN3, ARFGEF2, LRFN5, KCNB1, RNF123, DCC, USP4, PAFAH1B1, ADCY2, MDGA2, AGBL2, TET1, FH, ZBTB37, LOXL1, CSE1L, RPL10L, WDCP, GSS, SDK1, FGD6, PSMC3, MDH1, ADAD1, CSF3R, TXNL4B, BANK1, SLC25A16, KLHL1, B3GALT1, NF1, AKAP1, EPOP, TOP1, GPR135, FANCL, WDR12, LIN28B, EHBP1, GBE1, LRP1B, TCF4, RERE, EVI2B, ZMYND8, SLC6A15, BLOC1S3, C16orf78, RASSF8, STRBP, LRMDA, EVI2A, NDUFS3, CELF1, TTC12, SERPINC1, MGLL, P4HA3, LMTK1, UQCRC1, MAMDC2, AMT, RUFY2, PAX6, HABP2, GSDME, MRPS14, TAL1, RSRC1, RAPH1, RPS29, LAMB2, DALRD3, VGLL4, HIVEP1, LPIN3, PLXNC1, DSC3, YPEL4, APEH, UBXN2A, LINGO1, COL7A1, MLLT6, SHISA5, LTBP2, CHADL, EP300, ACSS3, EYA2, SATB1, NBEAL1, PLCG1, TMPRSS3, SLC15A4, ADTRP, MTCH2, STAU1, RAPGEF4, CKAP5, ZBTB11, PELI1, C12orf43, ISL1, NOS1, MBD2, NDUFAF3, TBC1D21, KDM3A, ASXL3, ADAM12, DAG1, SOX6, NUP160, ACSL6, KLHL29, CENPL, KDM2B, RAPGEF6, GRIK3, ZC3H7B, COXFA4, CTTNBP2, NEGR1, UGP2, RC3H2
Column: NIHMS918509-supplement-4.xlsx-27_DEPICT_genes_-_SWB-Unnamed_5

Paper: PMC5805593
